Paper: PMC3462804
Source: Rummagene, which extracts columns of genes from supplementary tables. Genes are given as human symbols even where the study used another organism, and not in the table's order.

Column: pone.0042731.pdf-0-Unnamed_2
Genes (6): ATM, CGA, GAA, GCG, SERPINA1, TAT

Column: pone.0042731.pdf-0-Unnamed_3
Genes (8): AGT, ATM, DOCK11, GCA, GGT1, ITGA2B, TAT, UGT8
